Paper: PMC10123509
Gene lists read by software from the paper's tables and supplementary files (Rummagene). Names were converted to human gene symbols, whatever the organism studied; row order is not kept.

Column: Table_1.XLSX-Table_S2-Gene
Caption: 1 (2021-09) (25) and the SPARK gene list reported in recent literatures (2020-07) (26) (**Supplementary Table S1**)  Click here for additional data file
Genes (226): NCOA1 CACNA1C TBL1XR1 PPP3CA KDM5B HNRNPH2 SCN2A TRIM23 KATNAL2 CNOT3 NEXMIF DYNC1H1 ACTB FOXG1 CREBBP NR3C2 SETD5 EIF3G MEIS2 SRPRA FOXP2 RIMS1 AHDC1 LRRC4C MED13 PHIP TBCK IQSEC2 MYT1L SCN1A DIP2A POMGNT1 KCNQ3 ARID1B NCKAP1 SHANK2 SETBP1 VPS13B PTK7 GRIN1 CIC SMARCA4 NIPBL CSDE1 BRAF NLGN4X DEAF1 CACNA1A SATB1 RFX3 NRXN1 RORB KIAA0232 CDKL5 KDM5C TBR1 ALDH5A1 HIVEP2 ANK2 KCNB1 BCKDK KMT5B CSNK2A1 NR4A2 CTBP1 TM9SF4 SHANK3 MEF2C GRIN2A PHF2 TCF7L2 TEK NLGN3 TRIP12 CACNA1E USP9X UBE3A EP300 TCF4 PPP5C GIGYF1 TSHZ3 KMT2A LDB1 ZBTB20 LZTR1 RALGAPB PTPN11 TANC2 CAPRIN1 NF1 SMARCA2 DST ZNF462 HRAS TSC2 NSD1 GABRB3 PPP2R1A CUL3 SYNGAP1 CASK SETD1A ATRX PTCHD1 PTEN WAC UBR1 ANK3 GFAP NLGN2 DHCR7 EHMT1 PRR12 CELF4 MECP2 TRIO SLC9A6 NAA15 SMARCC1 POGZ SKI MAP1A IRF2BPL CLCN4 AP2S1 TSC1 SCN1B HDLBP WDFY3 MBOAT7 GNB1 EBF3 PPP2R5D MAGEL2 PHF21A HNRNPU PCCB GRIN2D AUTS2 CASZ1 CHD3 CHAMP1 HECTD4 DPYSL2 TLK2 KCNMA1 PBRM1 PPP1R9B SMARCC2 MED13L AFF2 KDM6B ARX RERE MKX TCF20 CORO1A FOXP1 PAX5 PHF3 KDM3B GABRB2 ASXL3 NBEA VEZF1 RELN BRSK2 SYNCRIP PACS1 DSCAM KMT2C PAH UPF3B GRIN2B PSMD12 ADSL STXBP1 FMR1 MBD5 BAZ2B DLG4 ASH1L ACTL6B CHD7 DMPK BCL11A ARHGEF9 GIGYF2 NRXN2 SYN1 SCN8A SPAST NUP155 ANKRD11 ZNF292 RAI1 NACC1 DNMT3A ADNP SOX5 SLC6A1 PHF12 EIF3F TRAF7 CTNNB1 KMT2E DYRK1A SRCAP REST ZMYND8 KANSL1 PCDH19 SON SIN3A GRIA2 NRXN3 CTCF CHD8 GNAI1 CACNA2D3 CHD2 TAOK1 SETD2 ELAVL3 DDX3X
